Paper: PMC2881026 (part 2 of 2)
Gene lists read by software from the paper's tables and supplementary files (Rummagene). Names were converted to human gene symbols, whatever the organism studied; row order is not kept.

Column: 1471-2164-11-292-S9.XLS-PMA_ionomycin-Human_GeneName_1
Genes (1650): HCCS, CSNK1G3, WIPI2, PIGC, IRF1, HNRNPU, TRIT1, TIMM8B, PRMT5, IL17B, SELENOI, YBX1, HK1, PDIA6, MPLKIP, LTAP1, COPS4, KTN1, LAG3, EIF1, MDH1, MRPL58, SENP3, RRP12, C1QBP, CAMK2D, ATIC, KLC2, NUFIP1, SERBP1, ANAPC11, BAK1, COX5A, RPS3, BPI, ATP5PO, IREB2, BTNL3, COX10, CDK4, POP4, MED27, CSE1L, EDN1, RPL15, RAD51D, PSMB6, ARPP19, SLCO3A1, PSMG1, PENK, PES1, RPS3A, RPL6, LAX1, POLR1H, SBDS, HECTD2, WDR83OS, PFDN5, PABPC4, PPAN, YARS1, CDK2, ITFG2, UQCC2, SLC25A5, NPM1, AUP1, PCK2, CD83, COPS7A, PSMC5, ECI2, AMPD2, AQP2, SNX9, TPD52L2, ATP5MC2, PEX7, PTS, FASTKD3, TRIM37, RPS2, CXCL8, RPL7A, PRELID1, RAPGEF1, API5, NABP2, UQCRQ, CEBPG, CDK17, DAP3, LONP1, UTP14A, PSMD9, OIP5, CD5, CTDNEP1, IPO5, RPN1, SLC2A14, SSR3, NME1, JTB, SNRNP25, PSMD2, THUMPD3, PSMD8, PPP1R11, MT1A, OSGIN2, CCL3, TRMT1, DCAF12, HSF1, PRDX2, SAR1B, CD28, PHAX, RPS5, MRM3, PSMB1, SLAMF7, HPS4, NOL10, MRPS15, PFKL, NDUFB2, GAR1, SF3A2, IL2, QTRT2, MAD2L1, RPL14, RPS28, POLE3, SMYD5, USP39, SOD2, ZPR1, STRADB, SIGMAR1, NLRP14, EEF1A1, PRDX6, ATP5MG, LCMT1, BMI1, SUMO2, SLC38A5, POU2F2, SET, FHL3, HNRNPD, CNBP, PTPN23, FNBP1, ENO1, RPS20, KARS1, UBE2I, CHD4, SNRPD1, FLOT2, PPA1, GEMIN5, RAD54L, EIF2S1, PSMD10, RAN, COPS5, RAB11A, PSMD6, NUDC, SEMA3C, DDT, EMC2, EEF1E1, MRPL15, POGLUT2, XRN2, MRPL12, SNRNP200, CCT5, TSFM, MRPS18B, RAP1A, FRA10AC1, LDHB, ILF2, COX7A2L, HNRNPH1, EZH2, PIWIL4, NUBP1, TRMT10C, MAGOH, MRPL20, LMNA, WDR37, RDH13, CAPZA2, SNRPG, ASXL1, SLC25A22, SLC39A3, PYCR1, LARS1, MRPL35, TUBB2A, TXN2, PHGDH, NDUFA9, HSD17B10, ELAVL1, RBM17, POLR1A, RASSF5, CCDC124, POLR3E, TIMM17A, PIP5K1A, DPP3, DPM1, PGM2, TOMM22, PGK1, ACAT1, CDC20, GZMB, CCT8, ADK, SNX10, SPRYD4, FASTKD4, NDUFS7, CFDP1, REV3L, PSMC3, AMD1, SCHIP1, RPSA, PWP2, RASGEF1A, MNDA, NCBP1, SAMD1, PSME3, SPR, NOCT, TERF2IP, CDCA7L, RAMAC, UBE2C, DNAJA1, RBFA, AIMP2, TRAF1, EIF4A2, TUFM, TRA2B, CBX3, TMA7, UTP4, PDIA4, ERCC1, CAPRIN1, NDUFA13, SCARB1, NOL6, ABCF1, FH, OTUD4, HMGCS1, CCND3, RAP1GDS1, ANP32E, JAML, RPL13, TUBA1A, CCT4, RPLP0, GCNT2, PPIA, FEN1, CBX1, CCND2, H2AZ1, CD40, LPCAT4, MRPL19, CRYAB, IL15RA, NDUFS8, RAB7A, RTCB, SUGT1, M6PR, MYH10, NR4A1, DCBLD2, BCKDK, AATF, TRAP1, DCTN6, EIF4G1, EIF3L, CD53, TMEM131L, METAP2, KPNA3, IRF2BP1, CTNNBL1, TAP2, MED10, UCHL5, EIF3A, NELFE, DGCR6L, ZC3HC1, SMDT1, SMC1A, ATP5F1A, EIF2B2, COPS7B, PCID2, CCT6A, NOSIP, PKM, HMGA1, PFDN6, SERPIND1, TXNDC17, CSNK1E, PABPC1, ADRM1, PSME1, ISOC2, SLC19A2, DDX28, HMGN4, MTPN, CD3E, RRAS2, CD19, RHOD, CCNG1, CHST10, MED8, UQCRFS1, EBNA1BP2, TEX261, TARS1, PSME2, POMP, HPCAL1, MRPL17, EEF1G, EIF5, SPTSSA, MRPL11, G3BP1, MAT2A, CCDC59, SLC25A33, ARFGAP1, C11orf58, ICAM1, NDUFC1, AIMP1, OXA1L, UQCRC2, MMAB, ACTG1, PFAS, ACADVL, EIF4B, PDHB, MTX1, LTA, PPP4C, DBNL, HNRNPK, PRMT1, ARAF, MRPS26, CEP57, DTD1, NAPA, CS, TYMS, MRPS10, COL1A1, VDAC3, EXOSC4, RAD23A, HGH1, BUB3, CHCHD2, TENT5C, FUBP1, HNRNPF, RPS29, SLC39A6, SSR4, MYC, UGDH, PPID, EIF2B3, EPCAM, MRFAP1, EIF3I, RPS21, EIF3C, MED30, IARS2, DTYMK, PHC2, CCDC25, PRKCA, BYSL, TRIR, CD40LG, RBM4, HUS1, RPL12, ARMC9, CD81, PNN, ARL1, SOD1, DPCD, ETFB, SLC1A5, GORASP2, STEAP4, STAT3, MRPS33, HSPA1A, PRICKLE4, ECHDC1, COX6C, HNRNPM, PHB1, VBP1, MPHOSPH8, TUBA1B, PIK3R2, ENY2, UPRT, COPS6, TMEM165, PSMB4, ANXA7, AGPS, NOP56, RGCC, RPS12, TPM3, INTS10, SLC25A39, HYOU1, GSPT1, RPF2, MCRS1, ZNF593, C21orf91, SLC35F2, CCT7, PREB, PDHA1, PPM1G, COQ4, ARFGEF2, FTSJ3, STAT5B, GBP4, BPNT2, MLLT1, JAK3, RPL35A, EIF5A, POLR2E, MRTO4, RARS1, PMM1, MIF4GD, GCN1, SNRPD3, ARF4, NOLC1, FAM204A, MRPL23, GNL3, CHMP4A, TJAP1, PRDX3, DDX56, TIMM23, RPL7L1, DR1, TMBIM6, UBB, SPCS1, NFKB1, CSF2, PSAT1, TMEM109, TFR2, MFNG, SNRPN, PSMC1, MCM6, PCGF2, MMADHC, NDUFB3, ZC3H15, RPL24, THOC1, SDHB, C1QL1, RTN4, PTBP1, C5orf15, EIF4A1, CBLB, LNPK, NSDHL, PPP1CC, PAN2, ATP5F1E, MYG1, DLD, CD274, FAM20C, HSPBP1, CCL4, PPP2R1A, DDX51, BORCS6, DUT, CHD1, RNF185, SELENOH, SRRM2, COXFA4, MVD, LRRC59, CCNK, XPO5, LAMC1, ATP1A1, GPI, BCL2L1, SUMO1, LAP3, POLR3C, B4GALT3, EHMT2, ST6GALNAC4, CDK6, VTI1B, MDN1, TGFB1, PGAM5, BHLHE40, CHMP7, RBM42, NGLY1, POC1A, NR4A2, CINP, SLC37A1, SUCLG2, RYR1, QTRT1, RPL26, HARS1, SGK1, NDUFA8, UBE2K, SEPHS2, GUK1, TAP1, UPF1, NSFL1C, HNRNPUL1, TSEN2, NCF4, SMS, MRPL48, DKC1, ETFA, VDAC1, TRMT6, PGAM2, PYCR3, ANKRD39, PSMD11, ZFP91, MLST8, ELL3, RPS7, DDOST, SNX5, CCR7, EIF4EBP1, CMBL, COX5B, RCN1, FOXP4, COX7A2, ALDOA, HDAC3, HSPA5, HPF1, P4HB, HSPA1B, TIMM50, ZMPSTE24, IKZF4, ERRFI1, RPP25L, NAA10, GAPDH, HNRNPA0, ADSS2, PRNP, KEAP1, UQCRC1, NDUFB4, ILF3, FARSA, RPS4X, ACSL1, AIP, THG1L, GNG5, MMUT, C11orf68, GSTM3, SRP72, ZW10, TRIM28, UTP6, SNRPA, TBC1D21, HSBP1, SPG7, PDZD11, EIF6, HSPD1, SDAD1, PSMC4, EIF2A, IPO9, RPN2, ATP5PF, SOCS1, DEK, MCAT, PELP1, PREP, DAZAP1, TAGLN2, PSMA2, EMC7, GRWD1, PSMA1, ATXN7L2, HNRNPL, FABP3, RGS16, NDUFS2, PTPRF, UQCR11, SLC25A6, CLNS1A, NDUFS1, FBL, NME2, ATPAF2, DNAJC11, UXT, CISD1, NOMO1, UBL5, FARSB, TNFRSF18, CHMP5, PTGS2, EXOSC3, RNH1, UBE2O, KHSRP, SSRP1, ZCCHC9, ABHD11, NSA2, CLASP1, AAAS, HSP90B1, OTUB1, ANKZF1, SRM, POP7, ATP5MC1, SLC3A2, SYMPK, E2F4, HNRNPDL, CHCHD6, RBM39, GLUD1, HNRNPA3, SLC25A3, MORF4L2, RAVER1, BLCAP, VPS25, HSD17B12, PSMD4, GRIK2, RPS15A, MRPS18A, SNRPC, HNRNPLL, TELO2, GOT1, TRAPPC3, BID, CIZ1, GRIA3, ABCE1, ORMDL1, GDI2, ALAD, CPSF6, YWHAH, TUBB, ITPA, HYPK, SUPT4H1, RPL4, PCBP1, MICOS13, MYDGF, POLR2H, CD69, GUCA2A, ARL3, DNAJB1, RPL39, RPL11, RPS16, SUZ12, EIF3E, RPS18, EIF2S3, ATF4, PCNA, MFHAS1, CXCL10, AP2B1, WDR77, YBX2, MCM2, ATP5PD, TUBA1C, ELOC, WDR48, CRLS1, TSLIG3C, NFKBIB, COPRS, MAPK1IP1L, CCT2, LGTN, APEX2, TDP1, FUNDC1, ID2, NUDCD2, SUCLG1, PIN1, NUP50, HDAC7, LGALS3, OAZ1, ATRN, ATRIP, CD2BP2, FNTA, RPL29, ATP5MF, PSMB2, NDUFA2, SLC16A1, CTTN, SNRPB, GTF2E2, DCTN3, PSMD3, CD320, PARP1, ST13, FAU, TNF, NUP85, NUB1, NUP93, CFLAR, NUDT15, RTRAF, BCAS2, SAMSN1, OAT, ANAPC5, METTL1, PRPSAP2, CISD2, CCT3, PSMD12, SAE1, ENTPD4, PTRH2, DDX23, MATR3, MRPL4, PNO1, MRPL14, NSMCE4A, NDUFA12, NMD3, PLP2, CAMTA1, VARS1, TSEN54, PPIB, MAPK6, ITGAV, RPL27, RPS17, ACP1, MEX3C, RPS24, HSD17B8, ARF1, HSPE1, RPL19, CDC45, SEC61B, HIGD1A, KRTCAP2, U2AF1, YWHAG, SMARCA5, NOL7, ATP6V0B, UQCRB, NAP1L1, HNRNPA2B1, STMN1, HDAC2, RPL34, HSP90AA1, DHX9, PDIA3, SRPRA, MRPL52, RRS1, CD44, TIMM10, DDX54, EXOSC2, ACBD6, STAT6, INHBA, RPS6, COX20, DDX21, CSNK2A1, PJA2, ARMCX1, NKAPD1, MRPS22, EEF1D, MAP2K3, HSPA4, TAF9, DUS3L, MDFIC, MRPL9, EEF2, EIF4E2, TARS2, NDUFV1, STIP1, STRAP, SNRNP27, SLC29A3, EIF3D, HSPA8, XPO1, PBX4, PGM3, SRSF3, A4GALT, GLRX3, GFER, ACSL4, DGCR6, MAPRE1, MAPKAPK2, SEH1L, MIA2, PTMA, CRYL1, IL27, BBLN, SRSF1, TRIP13, EMG1, KRT71, RACK1, UCK1, MAPK7, ETF1, DDX17, SSR1, TXNL1, CCAR1, U2SURP, CAD, PPP1R14B, ATP5F1C, GABBR1, LTV1, ZFP64, BIRC3, SMPDL3B, JADE3, TGM2, NUP133, MIF, RPS15, TXNDC9, SRRM1, NDUFAF4, MRPL27, PHB2, EMC6, ERGIC2, WRNIP1, SNF8, TXLNA, NOP16, IRF8, APOA2, RHOA, PHPT1, TRMT112, HMGB1, FBXW7, THYN1, RPL37, CTDP1, GGH, MT2A, PSMC6, PSMB9, BCL7C, INTS6, ARL6IP4, MCM5, CCL20, ACADS, PABPN1, DYNC1I2, B2M, C8orf33, ATP1B3, DDX39A, AARSD1, IER3, BCL9, MCTS1, RPS23, TNFRSF6B, PSMB8, MED21, RBM3, WDR18, MCM3, HSP90AB1, KPNA6, TNFRSF9, IK, SSR2, PMPCB, RPL23, RPL17, CACYBP, XCL1, NFKBIA, TOMM40, MRPL44, DNAJA3, AARS1, ALDH9A1, ADPRS, IDI1, COQ9, PARL, PPT2, IPO4, DCTN2, NR4A3, KCTD20, LRRFIP1, GLRX5, FIBP, POLR3D, PSMD5, NUP54, SYNCRIP, LYL1, CD6, SNRPE, TM9SF3, CDK5, PCMT1, APEX1, RHPN2, CDV3, MRPS16, NDUFAF3, HIF1A, RPL26L1, NOB1, GALE, ANP32B, KLHDC3, DDX3Y, DHX30, ORAI1, ARHGDIA, CISH, RBBP4, PPP2R1B, THUMPD1, ITGB3, ASF1A, NUTF2, CMTM6, HSPH1, ATP5F1B, TAB1, PDCD5, MCUB, SYPL1, NOL11, EEF1B2, RPS14, NFAT5, SRP19, IMP4, TG, STAT5A, SLC35E4, ADIPOR1, MRPL3, ABCB7, RPL5, RPL22, DAPK3, RNASEH2C, PSMB7, HCFC1R1, GJA1, TPI1, PPP2CA, MICAL1, ETV6, PRP4K, UMPS, UPP1, IL12B, CYRIB, PTGR2, RNPC3, CCDC50, ZZZ3, AGO2, AAMP, CCL3L1, VAPA, RPS19, RPL8, RIDA, FOSL1, KPTN, UBAC1, REV1, PSMA4, CD48, H3-3B, CSF1, MRPL42, DUSP10, PPP1CB, RPP21, THAP7, ADCK2, ENTREP1, SLC33A2, RPS25, NDUFV2, RPP40, MRPL55, DDX3X, TPR, HIKESHI, PSMB10, PDCD10, SPCS3, ATM, SPP1, TINAGL1, OSGEP, CLPP, PDS5A, COPE, ECSIT, UBE2L6, OLA1, PTPN1, BZW2, HSF2, EBI3, POLR1C, PTPN11, NUDT3, SRF, RPL36AL, HADHB, MRPL32, ACSL5, PFN1, VMP1, SLC25A4, GMDS, EGR1, B4GALT5, BTG3, AASDHPPT, VDAC2, NDFIP1, REX1BD, URB2, ABHD16A, MRPL18, BIRC5, TAF1B, CPSF4, ICOS, SAP18, PINX1, PSMD14, SURF2, RPL3, POMGNT1, H4C11, TBX21, PAK1IP1, DNMT1, F3, TIPIN, RPS11, UBAP2L, RWDD4, CSNK2B, PIM1, IFI44, CKS1B, GBP2, STOML2, RAB28, CLPB, TFDP1, NDUFA10, SAMM50, MRPL45, FDPS, EXOSC5, IL18BP, NDUFA7, ATP5MC3, TOPBP1, FKBP3, MRPS28, PSMD1, CLIC1, PCCB, CIAO2B, RPL28, PKIG, KPNB1, HNRNPC, PLK3, IL12RB2, UBA52, DNAJB6, IL1RN, PARK7, QDPR, PAICS, MTHFD2, GFUS, ZNF598, NONO, S100A9, HIGD2A, EIF3M, NCLN, BCL2A1, YKT6, SEC13, SMNDC1, IDO1, MTFP1, DDX5, BAP1, UFD1, ESF1, MAPKBP1, ZNF106, SEMA4D, DERA, REXO2, NEDD8, YWHAQ, RABL6, GBP1, PFKP, NCAPH2, RPS26, NEK6, RPAIN, NOP9, GTF2H4, TBL3, TRAF3, C7orf25, HMGN2, MRPS9, DESI2, ADGRE2, NDUFS5, BSG, GTPBP3, MRPL28, GTPBP4, SMARCA4, RABGGTB, BAZ1A, MCMBP, DIABLO, RUVBL2, ZCRB1, KIF5B, ELP4, SCCPDH, SLC38A1, RGS1, REL, SLC25A1, CANX, RNASEH2B, FAM3C, ESPL1, COPS2, NPM3, SOCS3, RWDD1, MRPL40, GZMA, RABGGTA, RAE1, SRCAP, TUBG1, RPA2, SMC3, RAD54L2, WDR74, YME1L1, DYNC1LI1, RPL27A, POLR2G, RPL30, TOMM7, SUCLA2, TRMT2A, SPAG7, ADAMTS1, TNFRSF13B, PPIH, PPIF, PNPT1, RNF115, PRMT7, SNAPC2, PSMA3, CDT1, MBD3, NIFK, NDUFC2, ROMO1, PRRC2C, ATP5MJ, PPFIA3, HPRT1, NUP98, GBP3, PAOX, SKP1, RRP9, HNRNPA1, SRRT, PEBP1, NDUFB9, SRSF6, RALY, SUN1, PSMD13, PITRM1, SMPD4, EIF4H, LARP1, CPOX, AEN, IL2RG, SREK1, CDIN1, TBCA, SSB, PHF5A, DNPEP, HSPA13, GOT2, CNPY2, FASN, CYC1, TMEM70, METTL17, NDUFB7, JUNB, ATP6V1E1, NDUFB6, UQCR10, VCP, FKBP4, MLH1, PSMA6, SPPL2A, RPL32, ATP1A3, TK1, MRPL30, FHOD1, SMG5, CDK13, MX2, PRKAR1A, TARDBP, AGK, MRPL46, SLC2A3, HINT1, KDSR, RPL36A, RBM8A, MED1, UBA1, NASP, ELP1, STAT1, EFTUD2, HDGF, NUDT4, HSPA6, TIMM17B, PSMA5, CPSF1, PSMA7, SNRPF, RPLP2, VAMP3, SNRPD2, FBXO22, COL21A1, FLAD1, ORMDL2, RUVBL1, IL2RA, RPS27A, PPIE, RPS10, VPS28, RPS9, GNPAT, DHODH, CYP3A4, CASP3, MRPS17, CDK2AP1, ENDOG, CDC34, PSMD7, BMS1, MANF, ABCF2, ALDH2, DNAJA2, SLC2A1, PPME1, PSMG2, PTK2B, ATP5PB, POLR2K, RPL18A, RPL23A, CKB, PCGF1, YWHAE, HNRNPH3, RRM2, MRPL2, P2RY1, PDCD6, RXRB, NACA, NFKB2, PCBD2, PIM2, GHITM, CCR4, MCM4, RCC1L, FKBP1A, RNPS1, RSL24D1, KPNA2, MAPK1, RER1, POLA2, PMAIP1, CYCS, EIF4G2, RFC2, PTDSS1, POLRMT, RANBP1, CHPF, MRPL51, HMGCR, ALKBH5, AMMECR1L, LTA4H, ABCB8, CSF3, TAMM41, ECE1, EGFL8, NAP1L4, MGST3, PXMP2, RPLP1, UBQLN1, MED22, CDC37, ACAD8, RTL8C, GNL3L, NOP53, CALR, FAS, TMEM11, SELENOW, GRHPR, PSMB5, KHDRBS1, TIMM13, C2CD4B, CCDC86, IRF2BPL, COQ3, PGAM1, RPL10A, MTHFD1, ALDH16A1, TMEM101, BRPF3, FAM120A, TOMM20, NAA25, DUSP12, GPBP1L1, RPS27, CNIH1, MAP4, TSC2, FAM20B, ATP5IF1, LIF, HSPA9, UBE2S, ECHS1, RPUSD4, PSMB3, PCLAF, CCL22, SDHD, AQR, SMG7, WARS1, MAD2L2, DHRS4, RAB5IF, TFRC, ESD, MKKS, EIF1B, TCP11L1, POLR1D, RPS8, CMPK1, ODC1, EIF3G, ATP5MK, ARHGAP5, LYPD3, CYB5B, SDHA, XBP1, HADHA, CSDE1, AKR1B1, RRP15, SEMA7A, CENPO, ALB, NOP14, SYNGR2, AHSA1, ELOF1, AGT, SEC63, DNTTIP2, PLAGL2, IL21R, SF3A3, EIF4A3, UCHL3, ATP5F1D, SMARCB1, BAG6, COQ6, PGLS, IMPDH2, LMAN1, LDHA, MDH2, RMP64, UBE2N, ZMAT2, PCBP2, SND1, UTP25, DHX15, HNRNPR, SLC29A1, NDUFB5, FBXO9, NPLOC4, GRSF1, PUS1, PEF1, SHMT2, ARPC5L, RPL7, SEC14L1, TXN, THRAP3, EIF3H, SLC39A7, PRRC2A, PCBP4, NUCLEOLIN, PA2G4, CHKB, CASP2, RCC2, RPL10, BUD23, PRPF40A, UBR5, ARPC1A, FCN3, CARM1, DNAJC21, NME3, PRDX4, RPL37A, TIMM9, ADH5, NLE1, DDX49, TNIP1, TADA2A, PAAF1, MFAP1, ITGA2, ISG15, BUD31, MRPL37, EIF2S2, TIMM44, SEC61G, COX7C, MTMR4, CIAPIN1, P2RX1, TUBG2, DBI, IDH3G, USP1, DCTN5, PEX6, BTF3, EAF1, ARMC1, FUS, EIF3J, MAP2K2, RPL31, NAB1, PRKCSH
